Paper: PMC8282276
Gene lists read by software from the paper's tables and supplementary files (Rummagene). Names were converted to human gene symbols, whatever the organism studied; row order is not kept.

Column: ACEL-20-e13383-s004.xlsx-Downregulated_BIO-AGEmiRNA-Unnamed_7
Caption: regulation network of heart‐related functions was established. Mirror targets belonging to cardiac GOs (Table **S13**)  Table S13  Click here for additional data file
Genes (177): SLC10A3 NECTIN2 CD4 ARRB1 TENM1 RBM14 TAOK2 CTNND1 RUFY3 KATNB1 DDX39B CLN3 ARHGEF10 MYO1B APLN PARD6G KCNA5 PTGER4 NTF3 IQSEC3 ARHGAP6 MYH3 FCHSD1 SNAI1 SMAD7 CTDP1 ACTN4 GPR55 CAPZA1 HDAC7 ARHGEF19 TMEM175 LYN AXIN1 FGD5 PML TMOD4 SHROOM2 EVL EPAS1 PRKCH FLNB SKI CORO2B IL16 PKD2 TPCN2 NCK2 LEF1 TMOD3 BAX NOTCH1 TESK2 SPECC1 NUMBL PLCG1 IKBKB RTKN SLC23A2 FGF2 PPP1R9B STAC3 FHOD1 IQGAP2 MYL6 CD9 ARPC5 PIAS3 CDH24 NEDD4 NPHP4 KCTD13 SLC10A4 SCN7A TWF1 GNB1 TTC17 RHOB CADM3 CIT MDM2 ARRB2 CDH6 JAG1 STIM2 SLC38A10 CORO1C PLS3 BAIAP2L2 WWP2 COL16A1 ARFIP2 ESR1 ARHGAP25 WASF2 SLC12A9 NUMB CACHD1 FSCN1 SLC4A7 ACTG1 SIPA1L1 ADD2 ARHGEF18 LIMS2 NCS1 TRIOBP PDE5A ELMO1 TRPM2 CEMIP SCNN1A F2RL2 FBF1 TGFB3 MAML1 SLIT2 SLC6A16 CATSPER2 LPAR6 ACVRL1 CABP4 TEK CACNB1 HMGB1 IGSF22 RGL2 EMP2 PLEKHH2 FZD10 EPB41L2 JAM3 SWAP70 NRP1 SLC10A7 FYN RHOU LLGL1 BST1 PYCARD NIBAN2 FKBP1A ARHGEF7 EPS8 PPM1F VAMP2 CACNB3 FLNA SPPL3 CORO7 ATP13A2 SLC38A6 RYR3 NPFF CORO1B TMSB15B RBPJ AFDN KLHL17 TNXB KCNS3 CRACR2A CAP1 LATS1 ARHGEF5 CRACR2B RAPGEF1 SREBF1 F2R ITGA2 NFASC ADORA2A FGFR1 TRIM27 ARHGEF2 GNB2 PLCG2

Column: ACEL-20-e13383-s004.xlsx-Downregulated_BIO-AGEmiRNA-Unnamed_10
Caption: regulation network of heart‐related functions was established. Mirror targets belonging to cardiac GOs (Table **S13**)  Table S13  Click here for additional data file
Genes (19): REM1 ID1 SLC4A11 TNF VILL CDH23 TNNT3 PRTN3 KEL CACNA1F NEDD9 OXT SLC5A4 APLN ATP2A3 KCNA5 MCOLN3 SHROOM1 GJC2

Column: ACEL-20-e13383-s004.xlsx-Downregulated_BIO-AGEmiRNA-Unnamed_13
Caption: regulation network of heart‐related functions was established. Mirror targets belonging to cardiac GOs (Table **S13**)  Table S13  Click here for additional data file
Genes (83): PXN SLC20A1 FYN DPYSL3 F2R LIMA1 EPHA1 GPR65 ARHGAP18 AFDN PDGFRB NEDD4 CDK10 BDKRB2 EPB41L2 NCS1 ADM CLIC2 PLCG1 FXYD6 IGF1 TGFBR1 STIM2 PDLIM4 TNXB WNT2 NOTCH1 MICALL2 ABL1 CD9 LPAR6 KIT ANXA1 NOS3 PPM1F ASIC1 EPB41L3 KCNN4 RAMP3 COBLL1 FMNL1 NUAK2 PTGFR S100A10 S1PR1 SPECC1 RHOU SLC9C1 CALCRL MYO1B PTK7 TPM4 ERO1A HDAC7 PTGIR CXCL12 SHROOM4 ARHGEF7 SLIT2 ADORA2A STOM ORAI2 CLDN5 FMNL3 F11R RHOC FGD5 FCHSD1 TMOD3 NRXN2 ACTN4 DBN1 STC1 PLEKHG2 CDH5 ARPC5 EPAS1 F2RL1 PDGFB ZC3H12A JAG1 ACVRL1 CDH24

Column: ACEL-20-e13383-s004.xlsx-Downregulated_BIO-AGEmiRNA-Unnamed_16
Caption: regulation network of heart‐related functions was established. Mirror targets belonging to cardiac GOs (Table **S13**)  Table S13  Click here for additional data file
Genes (22): TENM1 FRMD6 SHOX2 FZD9 CEMIP PDE5A KCNT2 EPHA3 PLEKHH2 KCNN3 SLC6A7 DIAPH3 FKBP1B ANTXR1 SLC6A1 TRPA1 LPAR4 CDH11 MMP14 AMOT SLC1A7 PTGS2

Column: ACEL-20-e13383-s004.xlsx-Upregulated_BIO-AGEmiRNA-Unnamed_1
Caption: regulation network of heart‐related functions was established. Mirror targets belonging to cardiac GOs (Table **S13**)  Table S13  Click here for additional data file
Genes (72): RIC3 SLC22A5 CUL3 TMEM38B WDPCP DES P2RX5 MICU2 TMEM67 NKX2-6 POPDC2 GLRX3 CORO6 EFNA5 KANK1 CAMK2D VDAC1 TLN2 EPB41 SLC9A6 NPHP1 SLC25A23 PAM CLASP2 GATA4 PPARGC1A PHB1 KCND3 SYNPO2 KCNQ1 WASHC2C CACNA2D1 MYOZ3 ACTR3C PERP EZR CASQ2 WNK1 NUBP1 SHROOM3 HRC TMOD1 MYO18A MYOCD CDH13 CACNA1C ARHGAP35 FGD6 SLC4A4 PDE6A PARD3 HSPB7 SEMA5A MICAL2 TRPM7 ATP1B1 AKAP13 TBX20 NDUFA9 RHOF DMPK MAPKAP1 SLC1A3 LIMCH1 PMPCB CHP1 CAB39 SCN10A SLC4A3 PRNP SPTB ACTN2

Column: ACEL-20-e13383-s004.xlsx-Upregulated_BIO-AGEmiRNA-Unnamed_4
Caption: regulation network of heart‐related functions was established. Mirror targets belonging to cardiac GOs (Table **S13**)  Table S13  Click here for additional data file
Genes (172): APC ARPP19 KCNQ1 STK39 PLEKHA7 PTCD2 LETM1 GLRX PPARGC1A SUMO1 SRF ARHGAP35 TMEM65 SPIRE1 EFNA5 IBTK JAK2 RHOF ABI2 NPTN GLRX3 SELENOT TRIM37 MKLN1 CLASP1 FBXO22 TNIK MTMR6 CACNA1C P2RX5 JPH1 WDPCP FAT1 MEF2A DAAM1 CDH13 ITGB1 PMPCB MKKS CACNA2D1 NCKAP1 PRNP JMY MAPKAP1 ROCK1 NPM1 HIPK1 PLS1 RDX CASQ2 SYNPO2 CFL2 UBQLN1 PARL ARFGEF1 TAOK1 MAP2K4 ALG10B RICTOR SMAD4 CHP1 SLC9A6 CTNNA1 AKAP9 AHCYL1 AKT1 ACTC1 SLC20A2 DLG1 MACF1 PKN2 MICAL2 CAB39 SHROOM3 ASPH EPB41 PI4KA MTPN ACTR3C SARAF PDE6A PRKAR1A DNM1L MICU1 TLN2 GATA4 HSPB7 PAM PALS1 PHB1 DENND5A TRIM32 WNK1 KDM1A STRN GNPAT NDUFA9 HDAC9 RAP1A CELF2 RIC3 CALM2 MYOZ3 BMPR1A MTDH TTBK2 NEDD4L PDPK1 PARD3 YWHAE SLC25A23 PRKACA ANXA6 FHL1 NF1 LIMCH1 DENND5B CXADR FGD6 AKAP6 PTPRJ PFN2 ENSA SEMA5A RHOBTB3 CAPZA2 SLC4A4 MCUR1 PIP5K1A TMEM67 TRPM7 MYO9A NPHP1 PAK2 MTOR CUL5 PERP FRY YME1L1 PDCD10 POPDC2 MET MYOCD NKX2-6 OXSR1 RHOQ ANK3 AKAP13 TSC1 MYO18A TMEM38B VDAC1 SLC12A6 CADM1 OPA1 TTN ATP2C1 WASHC2C CUL3 CLASP2 PRKG1 TMOD1 LURAP1 PDLIM5 NUBP1 CAMK2D CDC42EP3 ATP1B1 TGM2 HOMER1 TRPC1 RHOBTB1

Column: ACEL-20-e13383-s004.xlsx-Upregulated_BIO-AGEmiRNA-Unnamed_7
Caption: regulation network of heart‐related functions was established. Mirror targets belonging to cardiac GOs (Table **S13**)  Table S13  Click here for additional data file
Genes (56): NALCN SCN10A PIK3R1 TNNT2 CACNB2 FHL2 SLC9A7 DES GPD1L FBLIM1 TNNI1 TLN1 HSPB6 CAMSAP1 SLC1A3 CD36 TPM1 SLC6A8 DNAJB6 KCND3 JUP TNNC1 NPR2 KANK2 NALF2 IRX5 SGCG OBSCN DSP LDB3 COMMD3 ATP1A2 PICK1 PARVA EML2 ARHGEF10L SOD1 DMTN OBSL1 DSG1 HRC ARHGEF11 SLC41A1 KLHL3 TBX5 SLC38A7 STOML2 INPPL1 CAMK2B ABR CACNA2D3 KANK1 CDK5RAP2 SLC4A3 SLC22A5 SYNPO

Column: ACEL-20-e13383-s004.xlsx-Upregulated_BIO-AGEmiRNA-Unnamed_10
Caption: regulation network of heart‐related functions was established. Mirror targets belonging to cardiac GOs (Table **S13**)  Table S13  Click here for additional data file
Genes (16): CACNB2 SLC41A1 ATP1A2 FHL2 OBSL1 DSP SGCG DSG1 NALF2 GPD1L LDB3 DSTN PIK3R1 TNNI1 TBX5 MYBPC3

Column: ACEL-20-e13383-s004.xlsx-Upregulated_BIO-AGEmiRNA-Unnamed_13
Caption: regulation network of heart‐related functions was established. Mirror targets belonging to cardiac GOs (Table **S13**)  Table S13  Click here for additional data file
Genes (196): NPM1 NEDD4L CACNA2D1 DIXDC1 MICAL2 SLC4A3 DSP TPM1 SLC22A5 LETM1 KCND3 SLC4A4 SLC38A7 MKLN1 MTMR6 CAPZA2 PRNP ARHGEF10L CFL2 PALLD CAPS2 DMPK DMTN CTNNA1 SIRT4 PAFAH1B1 PPARGC1A MICU2 TNNT2 ARHGAP35 FHL2 KAT2B AKAP13 KANK1 CLASP2 NOS1AP TSC1 PAK2 CDK5RAP2 KDM1A PARVA RDX TTBK2 CDH13 MTDH CELF2 HCN2 MICU1 TBX20 YME1L1 ATP2A2 CALB1 PMPCA EPB41 MCUR1 THRA MAP2K4 SLC12A6 CACNA1C LIMCH1 MYOZ2 MAPKAP1 NDUFA9 ABI2 EML2 RHOBTB3 TRIM32 TRPM7 MEF2A WASHC2C AKT1 ACTR3C TAOK1 DES CUL3 CHP1 SMAD4 CD36 SYNPO2 SLC9A7 NALCN NUBP1 ACTN2 TMEM38B TMOD1 KCNQ1 SCN10A P2RX5 SLC41A1 PHB1 MYOCD TNNC1 CAB39 AKAP9 FBXO22 PARD3 KLHL24 PMPCB ADRA1A NF1 RNLS ATP2C1 WNK1 ACTC1 SLC6A8 PALS1 RHOBTB1 LDB3 EHD3 TRPC1 HRC GPD1L STK39 SLC1A3 SORBS2 PRKG1 CAMSAP1 ITGAV CACNA2D3 SLC25A23 TLN1 SPTB DNAJB6 HDAC9 ENSA GATA4 PDPK1 MACF1 MKKS RAP1A ARHGEF11 TMEM67 MYBPC3 FRY PI4KA MYO9A NEBL NPTN PIK3R1 DSG1 ATP1B1 NPR2 JUP PRKAR1A OBSCN MYO18A COBL DSC2 ABR TMEM38A COMMD3 EFNA5 GSK3A PARL APC SEMA5A ALG10B PAM RHOQ KLHL3 LURAP1 DSTN ROCK1 OBSL1 TLN2 NCKAP1 CASQ2 MPP7 VDAC1 ANXA6 BMPR1A SARAF NRXN1 HIPK1 IRX5 CACNB2 KANK2 CAMK2D RIC3 DAAM1 POPDC2 CLASP1 DMD JMY INPPL1 DENND5A TGM2 EZR HSPB6 GLRX SGCD CADM2 SYNPO MYOZ3 KLHL41 UBQLN1

Column: ACEL-20-e13383-s004.xlsx-Upregulated_BIO-AGEmiRNA-Unnamed_16
Caption: regulation network of heart‐related functions was established. Mirror targets belonging to cardiac GOs (Table **S13**)  Table S13  Click here for additional data file
Genes (11): MPP7 KCNK1 CASQ1 THRB SLC1A2 CHP1 ITGAV POF1B TTN ACTR3C GLRX

Column: ACEL-20-e13383-s004.xlsx-Upregulated_BIO-AGEmiRNA-Unnamed_19
Caption: regulation network of heart‐related functions was established. Mirror targets belonging to cardiac GOs (Table **S13**)  Table S13  Click here for additional data file
Genes (155): LETM1 THRB ITGB1 TMEM67 NEDD4L MYOCD SPIRE1 ROCK1 RIC3 PPARGC1A PAFAH1B1 CADM2 PLS1 PAK2 SHROOM3 DENND5A SLC25A23 RAP1A DMD HCN2 WNK1 ANK3 AKAP13 TMEM65 TSC1 AHCYL1 CELF2 DSC2 MYOZ2 NPM1 MTDH CASQ1 CLASP2 TMEM38B SLC4A4 EHD3 MCUR1 JAK2 TRIM37 PHACTR1 PTCD2 MET SYNPO2 RHOBTB3 SIRT4 CDH13 NDUFA9 GATA4 ARFGEF1 MYO9A MICAL2 ENSA POPDC2 FBXO22 WASHC2C MKLN1 PARD3 APC MYO18A BMPR1A CADM1 KLHL41 ACTR3C PRNP STK39 PHB1 SARAF CASQ2 RNLS ACTN2 KCNQ1 CUL3 SLC12A6 NPTN CHP1 CAP2 TBX20 KLHL24 TMOD1 CFL2 DIXDC1 TTN GRM1 JMY SORBS2 CXADR PKN2 NEBL NUBP1 DENND5B RHOF MTOR COBL TRIM32 YME1L1 EFNA5 TRPM7 SUMO1 ADRA1A POF1B TTBK2 AKAP9 FRY PI4KA MYOZ3 PALLD SGCD ITGAV FGD6 MTPN PDLIM5 TAC4 MPP7 MICU2 PRKAR1A CAPZA2 ARHGAP35 HOMER1 CAB39 SEMA5A NOS1AP LIMCH1 MICU1 ALG10B LURAP1 CTNNA1 CACNA1C AKT1 KCNK1 NRXN1 VDAC1 SLC1A2 RHOBTB1 PALS1 MTMR6 ABI2 SLC9A6 ZFPM2 ATP2C1 MKKS PRKG1 PMPCB PDPK1 STRN TMEM38A NPHP1 HIPK1 MACF1 EPB41 ANXA6 SPTB HDAC9 TLN2 CLASP1 AKAP6

Column: ACEL-20-e13383-s004.xlsx-Upregulated_BIO-AGEmiRNA-Unnamed_22
Caption: regulation network of heart‐related functions was established. Mirror targets belonging to cardiac GOs (Table **S13**)  Table S13  Click here for additional data file
Genes (63): NDUFA9 MICAL2 PMPCB CASQ2 SORBS2 PALLD SYNPO2 CDH13 WNK1 CHP1 AKAP6 JAK2 TMEM38A PARD3 DENND5B SLC1A2 SPTB ACTR3C EPB41 CADM1 DMD TLN2 COBL PHACTR1 GNPAT LIMCH1 EFNA5 PTCD2 RIC3 PERP GRM1 POPDC2 CALB1 NEBL CACNA1C KAT2B POF1B CAMK2D SEMA5A NOS1AP MPP7 ZFPM2 SGCD CAP2 ACTN2 HOMER1 THRB MYO18A TMOD1 RNLS PLS1 RHOF ADRA1A CACNA2D1 PAM TTN SLC25A23 WASHC2C ANK3 PPARGC1A ATP2A2 GLRX NUBP1

Column: ACEL-20-e13383-s004.xlsx-Upregulated_BIO-AGEmiRNA-Unnamed_25
Caption: regulation network of heart‐related functions was established. Mirror targets belonging to cardiac GOs (Table **S13**)  Table S13  Click here for additional data file
Genes (16): GLRX ACTR3C CALM3 NPTN TGM2 PRKG1 ITGB1 CHP1 PALS1 HSPB7 PFN2 AKAP13 MAP2K4 PARD3 MKLN1 NCKAP1

Column: ACEL-20-e13383-s004.xlsx-Upregulated_BIO-AGEmiRNA-Unnamed_28
Caption: regulation network of heart‐related functions was established. Mirror targets belonging to cardiac GOs (Table **S13**)  Table S13  Click here for additional data file
Genes (6): KIF5B CALM1 ARPC1A HNRNPU ALDOA PDCD6IP

Column: ACEL-20-e13383-s004.xlsx-Upregulated_BIO-AGEmiRNA-Unnamed_31
Caption: regulation network of heart‐related functions was established. Mirror targets belonging to cardiac GOs (Table **S13**)  Table S13  Click here for additional data file
Genes (156): HDAC9 PRKACA PDCD10 ABR CHP1 SLC6A8 MEF2A JMY PDPK1 ACTN2 DAAM1 MTDH SLC9A6 CTNNA1 TRPM7 SLC4A3 SYNPO MYO9A SEMA5A TSC1 ATP2C1 SLC4A4 YME1L1 PI4KA PDE6A RHOBTB3 ATP1B1 PTCD2 WNK1 GLRX TPM1 SLC25A23 DMTN CFL2 MYOZ3 CDK5RAP2 ARPP19 DMPK MKLN1 NF1 RICTOR SLC22A5 NUBP1 CELF2 LIMCH1 PERP NDUFA9 SPTB RHOBTB1 SUMO1 SMAD4 TGM2 KCNQ1 PRNP NPHP1 COMMD1 CD36 CAMK2B WASHC2C PMPCB MICAL2 MICU1 HIPK1 ARHGEF11 CUL3 NPR2 KDM1A TRIM32 CLASP1 SRF OXSR1 FGD6 SCN10A TTBK2 TMEM67 NEDD4L CAB39 CLASP2 MYOCD RHOF TNNC1 CALM3 VDAC1 EML2 PPARGC1A ABI2 TMEM38B CAMSAP1 PAK2 AHCYL1 CACNA1C ANXA6 PARVA SELENOT CUL5 ACTR3C OBSCN CACNA2D1 JUP PAFAH1B1 TBX20 GLRX3 CDH13 ARHGEF17 PARD3 PALS1 MACF1 TLN1 SARAF ACTC1 AKAP13 MKKS MTOR APC RIC3 FBXO22 SLC1A3 ARFGEF1 MYO18A PIP5K1A ARHGAP35 SLC12A6 RDX CAMK2D TLN2 DNAJB6 ASPH ARHGEF10L ROCK1 RAP1A POPDC2 RHOQ SLC38A7 KCND3 P2RX5 PKN2 SHROOM3 TNNT2 WDPCP HAX1 TRIM37 EHD3 PRKG1 UBQLN1 LETM1 KANK2 EPB41 MAP2K4 FRY PRKAR1A MTMR6 MAPKAP1 EFNA5 TAOK1 SYNPO2 AKAP9

Column: ACEL-20-e13383-s004.xlsx-Upregulated_BIO-AGEmiRNA-Unnamed_34
Caption: regulation network of heart‐related functions was established. Mirror targets belonging to cardiac GOs (Table **S13**)  Table S13  Click here for additional data file
Genes (163): WDPCP PAFAH1B1 SYNPO SPTBN4 SLC4A3 ABCC8 ABR OBSCN TLN2 DMTN NEXN TMEM67 PAM CACNA1C ACTC1 CDH13 PRKCZ WASHC2C NUBP1 SPTB RGN PRKACA KANK2 EPB41 KCNA4 SORBS1 CASQ2 TNNC1 SLC6A8 MCUR1 SPTBN5 KANK1 ALG10B LIMCH1 FLII PIP5K1A FBXO22 RICTOR RIC3 KCNJ11 MRAS CAB39 SLC25A23 SCN2B TRIM37 PPARGC1A PDCD10 CAMK2B HRC DMPK MICAL2 VDAC1 WNK1 PHB1 GLRX3 COMMD1 DNM1L CAMK2D ARHGEF10L PARL PMPCA PDE6A KCNQ1 PTCD2 FGD6 JPH2 TPM1 CELSR1 SOD1 TSC1 ADCY5 TNNT2 ACTN2 CORO6 KRT8 PRKAR1A POPDC2 EFNA5 MYOZ3 SHROOM3 ARPP19 SCN10A CAMSAP1 SELENOK APC NDUFA9 AKT1 MEF2A DNAJB6 KDM1A GAB1 DES CACNA2D1 MTOR CUL3 SRF PKN2 PRKN TBX20 SYNPO2L JMY SIRT5 DENND5A MTMR6 CUL5 OXSR1 PICK1 TMEM65 UBQLN1 TMOD1 ATP2C1 SLC4A4 COMMD3 KCNJ12 ANXA6 AFG3L2 PMPCB TRIM54 SEMA5A INPP5J GJA1 TMEM38B CDH2 PARVA MYOCD EML2 MAPKAP1 FRY CD36 EHD3 CDK5RAP2 DAAM1 CLASP1 SLC12A6 TRIM32 P2RX5 MYL2 MKKS FHOD3 MYO18A NPR2 CHRNB1 CAMK2A RHOF KCNH2 ABI2 SLC1A3 TRPM7 LURAP1 RAP1A YME1L1 CTNNA1 NEDD4L ARHGEF17 SYNPO2 GATA4 KCND3 KCNN2 ARHGAP35 SLC9A6 AKAP9 HDAC9 CELF2

Column: ACEL-20-e13383-s004.xlsx-Upregulated_BIO-AGEmiRNA-Unnamed_40
Caption: regulation network of heart‐related functions was established. Mirror targets belonging to cardiac GOs (Table **S13**)  Table S13  Click here for additional data file
Genes (8): NALF2 DSTN CACNA2D3 OBSL1 DSG1 CACNB2 TNNI1 NALCN

Column: ACEL-20-e13383-s009.xlsx-Hoja1-Gene
Caption: Cardiac targets were cloned in the reporter vector (pmirGLO‐P2A‐3FLAG‐MCS) downstream of Firefly luciferase (Table **S9**)  Table S9  Click here for additional data file
Genes (9): TMOD1 MYBPC3 DSP ATP1A2 ACTN2 CASQ2 ADRA1A POPDC2 DMD

Column: ACEL-20-e13383-s007.xlsx-Hoja2-Gene
Caption: median values was conserved for most of the analyzed genes with increasing BA (Figure **[Link]**)  Table S15  Click here for additional data file
Genes (12): DSP POLR2A CAMK2D YWHAZ CACNA1C IPO8 ADRA1A KCNQ1 KCNH2 CDKN2A POPDC2 ATP1A2
